Paper: PMC13207458 (part 1 of 2)
Source: Rummagene, which extracts columns of genes from supplementary tables. Genes are given as human symbols even where the study used another organism, and not in the table's order.

Column: BLOODA_ADV-2025-016677-mmc4.xlsx-Differentially_abundant_Protein-Entry_Name_1
Genes (450): MRI1, AIMP2, ARPC5, AIMP1, SACM1L, SERPINA1, LXN, ARF4, CRADD, DNM1L, TFRC, PEF1, ARMC1, EPB42, CCDC9, STOM, BID, FBXO7, NPM1, PTMA, ARF1, UBE2A, COPG1, GSTT1, HDHD2, UBE2H, BSDC1, SYK, EIF3E, UFL1, BCCIP, SRP72, OSGEP, ABCE1, SNRPD2, EIF3K, EXOC1, SPCS2, HDDC3, TSNAX, HDGF, SBF1, EPN3, GMPR, LMNB1, DPM3, YKT6, OTC, EIF3F, CTSG, F13A1, TPD52L2, FAS, SLC14A1, SRCAP, ABCC4, GGCT, CBX3, CD47, PAAF1, GMFG, PDCD6, BLVRB, CBR1, HLA-A, UBE4B, TLCD4, SMIM5, RAB2B, GSK3A, HBG2, BROX, BPI, PPCS, CLIC4, ERMAP, HNRNPK, PCNA, CASP8, ANXA7, PFDN6, PGM2, ABCB6, CLIC1, CALR, RTCB, PFDN2, MNDA, TMX4, ARF6, CNN2, PPIA, PPID, DRG2, MON1B, LMAN2, HNRNPC, TUFM, BANF1, SRSF7, FKBP5, UBE2I, AHSP, RAB7A, LSM6, ACSL3, CD58, LSM7, PRTN3, EHD3, ATG5, CUL1, DCTN5, CHMP3, NMI, GP1BA, ANK1, FLOT1, HBE1, SNRPA, TLN1, CDK2, WDR81, TTC1, KIF5B, PYGL, TMCC2, PWP1, SKIC8, ACYP1, ILF2, ICAM4, UFC1, ILF3, NACA, PADI4, DCTN2, STX5, OSBP2, ARPC3, HM13, CRPPA, AP1B1, SUPT4H1, NRDC, SRP14, HNRNPU, CYRIB, UBL4A, BTAF1, AGFG1, CERT1, HNRNPD, BAG5, WDR13, TPMT, HMGB1, BEX3, UBE2B, SHPK, MGST3, GUCD1, ANXA4, NUP43, EEF1G, SET, TWF1, CD44, MMS19, MYH9, IPO13, LBR, STX11, G3BP1, MYO1F, CARM1, CYB5B, HUWE1, FDPS, QNG1, CYB5A, OGA, RBBP7, PRG2, CAB39, NME2, DPM1, ARL2, FLCN, URM1, EPB41, RHAG, RAB6D, RFC5, ACKR1, AP2S1, MAEA, GBP4, CASP6, TSR2, SNRPD1, HK3, RBM5, VAC14, RER1, RHCE, GSTO1, HGS, RHD, IAH1, HAT1, TMED2, GRK6, XRCC5, SMIM1, EIF3H, EEF2, PLIN3, FLOT2, CLIC2, GPN1, SNRPD3, LSM5, ZW10, FBXO4, TMBIM1, BTF3, PPP1CA, ATP6V0A1, AMPD3, RAP2B, OAS3, TMOD1, DHX15, SPTA1, PGK1, MIB1, ISG20, SPART, SNX5, ZPR1, ATG9A, RAB23, ANXA1, GMDS, HBM, ATP6AP2, POLR2D, PRDX6, LSM3, RAN, VAPB, CEP76, NAA50, CYP21A2, HBB, COPE, IPO5, CCRL2, ADD2, PPP1R3A, RNF14, OVCA2, LYN, GSKIP, FMNL1, HNRNPF, FCN1, DCXR, MOGS, CBX5, EIF3I, MCM2, NT5C3A, TRIM28, ARPC4, PFDN5, PTMS, ULK2, DCAF8, ADD1, ANXA6, SCYL1, ACTN1, DBNL, AP1G1, TOP1, SARNP, XRCC6, VPS29, GALK2, PFDN1, DCTN4, IRAK4, EIF3D, SF3A1, CD59, RBM8A, ELOC, PRPS2, TRIM21, FCSK, RACK1, RWDD4, VPS25, EEF1A1, PRPS1, ABCG2, HBD, STX18, CNDP2, EIF3M, AQP3, NUP62, HBG1, MMP9, RAB12, COPB2, CHMP6, MYO1C, EIF3B, WDR91, CPNE3, TPRKB, MAGOHB, PSIP1, CDC42, STX16, FOCAD, HTT, SLC43A2, KCNN4, AP3B1, FCHO2, KIFAP3, NAA20, WNK3, ITGAL, BOLA2, PSMD2, TMED4, GLIPR2, DCD, FRYL, CSN3, ARPC2, CMBL, OSBP, TMED1, EPN1, ISG15, TMED7, MGST2, LARP1, MYADM, COPZ1, HBZ, STK24, UBE2N, RGS10, CCDC6, EIF3A, DENR, ARL8A, APOL3, EEF1D, EIF3C, REEP5, EIF3L, CSNK2B, ALDOA, PPP2R1A, NUP93, STUB1, TPT1, KRT81, ANXA11, EEF1B2, DDX6, MAP1S, STRAP, HADHA, S100A6, MYL4, NUDC, MYH10, MCM5, UBXN6, SCYL2, SENP8, TRAF2, EIF1B, VBP1, MTPN, RNASE3, SYNE1, NUTF2, NFIA, COPA, CNOT1, IRGQ, XPOT, TKT, RAB4A, CMPK2, WDR48, ARCN1, PGAM1, EIF3J, RTN3, CNP, MAP2, REEP6, BCAM, GMFB, RRM1, PTBP1, KCNB2, CR1, GP1BB, PRDX5, MCM7, CRYL1, MIEN1, STT3A, SYPL1, CUL3, KNG1, VAMP8, BAG6, NPLOC4, GSTP1, HMGB2, NUDT4, KTN1, ATP7A, DGKA, ACTN4, WDR1, GYS1, H1-0, FXN, UBA1, ABCF1, DAAM1, MT-CYB, AQP1, INF2, CPT1A, SLC2A4

Column: BLOODA_ADV-2025-016677-mmc5.xlsx-DEQMS_output-Entry_Name; BLOODA_ADV-2025-016677-mmc5.xlsx-Differential_Abundant_protein-Entry_Name
Genes (1234): NUCB2, P4HB, F13A1, RPE, DCD, PSMD5, SF3A3, LSM7, SPHK1, BRCC3, SYK, ARL4A, CUL5, RAP1A, SRCAP, HERC1, IPO7, EXOC4, NCEH1, VIPAS39, GMDS, FDPS, IAH1, ACLY, STMN1, PRTN3, SLK, UMPS, SUPT6H, NAMPT, GOSR2, TGM2, RTCA, EEF1B2, KCNB2, IGLL5, TLN1, COPS8, ACYP1, DDX17, PGK1, EHD1, ARL8A, KCMF1, NPLOC4, BCAM, SNX22, EBP, CCDC6, DCTN6, RAB4B, CNP, RBBP4, PAXX, PYGB, GMFG, UBR7, ROCK1, HMGB1, RAC1, HEBP1, TMED2, ATE1, HGH1, IRF3, MATR3, CLINT1, HYOU1, SMC1A, TSNAX, UPF2, ANXA4, GLMN, PPP1CB, CRADD, FIS1, ULK2, NMT1, GNAI2, FKBP5, WNK3, KIFAP3, SCYL2, SET, H1-0, EXOC2, UBE3C, BIN3, FADD, CNDP2, ZNRD2, PTBP1, ARF5, ANXA6, VAMP7, RAB12, AIMP1, LDHA, NRDC, FN3K, BTF3, HUWE1, STK26, COPS4, UBE2M, RAP1B, HDAC6, PYGL, CZIB, BMP2K, PPM1F, CRLF3, EEFSEC, GAK, GSDMD, HACD3, CETN2, MOB2, UFC1, UBA1, HNRNPF, UFL1, CAPZB, OTC, MIB1, CYP21A2, ERP44, MCM4, PFDN2, ANXA1, SRSF2, CPT1A, SMC2, COPA, XAB2, HNRNPD, ARL15, AP1M1, DDI2, AMBP, ZW10, TOMM34, HGS, VTA1, WDR26, STRN4, EFHD2, PANK2, HADHA, CD99, ATG5, LSM1, BAX, PRAF2, PCNP, PSMD4, COX7C, UBA3, SUPT4H1, RAP2A, XPO5, SLC37A4, COASY, USO1, BEX3, CCZ1B, PBK, NFKB1, GSKIP, RUFY1, CIB1, RAP2B, NAA25, XPO7, SENP8, CCNY, PARP1, COPS5, ATG7, MTDH, PDIA4, SVIP, TWF1, MCM3, FLII, C2CD5, TXNRD1, CDC73, BOLA2, RAB5B, FCSK, OXSR1, STOM, EIF3A, EHD4, RAB6B, ANK3, SUMO4, CRBN, TSN, GPN3, MEA1, C1QBP, PSMG2, ANAPC5, PPME1, NUP93, COPG1, VPS35, PPM1G, SRXN1, AP2M1, ARFGEF2, TPM1, RWDD1, BECN1, NACA, WDR31, GP1BA, REEP6, ACAP2, AGO2, HBB, PML, PFDN4, ADRM1, ELOC, RAB2B, HDDC3, PIN4, PPM1A, VPS4A, ASAP1, FBXW2, RHOG, ISG15, ERAP1, DCTN1, COPZ1, UBR4, ARPC4, NPL, DNM2, ABCE1, VPS4B, UFM1, RAB14, ZFYVE19, PPP5C, XPO4, STT3B, FLOT1, BAG2, PDIA3, AP4B1, API5, CYB5B, POLR2L, PPP4R1, GALK1, FAF2, MCTS1, PPP1R12A, RAB8B, NCOA4, INF2, TMCC2, SAR1B, TNPO1, DCAF8, ASAP2, PRPS2, PRDX5, DRG2, SYPL1, NUP43, MAEA, AP3B1, CPNE3, FSCN1, NAA15, SHOC2, NCKAP1, HEBP2, ADD2, TNPO3, SF3B3, MON1B, RDH11, PCBP1, PPCS, WDR20, PPID, SYNE1, ULK3, PLCL2, STX5, EIF2D, ILF2, BSDC1, STX11, IPO11, DOHH, CSN3, FTL, PGM2, EMD, KIF5B, MCM5, IPO9, VAMP8, AFG2A, STK4, UBE4A, DPM3, EEF1D, GSTO1, CYRIB, AFG2B, HBG2, FTH1, SPAG1, DNPH1, VDAC3, NGLY1, ERP29, CHIC2, SPCS3, UBE2N, SLC2A4, MAGOHB, XPO1, TMX1, THEM6, GSTP1, MYL6, SEC13, FOXO3, ATP6AP2, TBCB, ATP6V0A1, NME2, CD59, UBE2B, YIPF6, STRN, EIF3F, LYN, PSMD1, TFG, UBE2T, EXOC1, ANAPC15, DAAM1, NT5C3A, ACOT7, EHD3, MINK1, DRG1, GANAB, TPMT, PAK2, LXN, CBX3, ATG4B, SCFD1, ATP5PD, TBCD, CDC27, LSM3, MNDA, BLMH, EIF3C, WDR13, PHB2, CRKL, EPS15, GNAS, STIP1, OSBP2, QDPR, FERMT3, TPP2, TLN2, RBM5, TSSC4, PGAM1, RPL14, PRMT1, UBA5, FEN1, NME1, CIAO1, APOL3, STX7, SRP72, SMYD5, RO60, NMI, CNPY2, GRB2, CCT6A, LCMT1, SNRPA, ALDOC, EIF3K, GSTM3, NFIA, RAD50, ACTN4, UBE2S, SLTM, UCHL5, ZZEF1, RAN, MRE11, YIPF2, ACSL6, LSM5, EEF2, MX1, RAP1GDS1, MRI1, KNG1, HNRNPU, PDCD6, RPN1, ARK2N, MIEN1, PPP1CA, KHSRP, YPEL5, WIPI1, PHPT1, ARRB2, DPP3, MCM2, IGBP1, RAB1A, PGP, EIF3I, ATG9A, ACSS2, CARM1, CLIC2, CDC37, DERL1, PSMG1, PDIA6, ANXA11, NATD1, DHX15, WBP2, PHKG2, POLR2G, DDX60, PADI2, EIF1B, CCRL2, FOCAD, DDX3X, GRHPR, PPP2R1A, INPP5D, RAB10, CUL3, MTM1, AAR2, VPS45, DENR, RFESD, CLIC5, EIF3E, HAGH, CHMP5, STAT1, CORO7, TSLIG1, MYADM, UBE2H, AP4M1, UBE2K, GID8, UBE2I, OSBP, ARCN1, SMAD2, EIF3D, WDR48, TMED4, RACK1, NSUN2, GGCT, CAMP, RP2, S100A6, ARMC8, PAAF1, IDE, TMCO1, PCNA, FCHO2, SELENOO, CNN2, MYH10, NFX1, NAA10, AP2A1, DCPH1, PRPS1, HM13, CYB5A, CBR1, PFDN1, SACM1L, PPM1B, PPP6R1, BLVRB, MMS19, NUTF2, SNX5, MPP7, GLRX3, PSMD8, GINS4, ARPC5, EFL1, EIF3B, VAPA, SPCS2, NUDT5, APOC1, TMED9, DCTN3, GMPPB, RALA, TUBGCP4, EIF3M, AP1G1, SNX15, ARAF, UBL7, PRPF31, VPS36, LSM4, GRK6, ZPR1, NUDC, HNRNPR, WDR45, ACSL4, NCBP2, MZT1, SFPQ, CDC23, CD44, VAC14, GRWD1, PWP1, ARF4, BPI, TMBIM1, RAB18, CAB39, UFD1, NEDD4, GMPR, HBG1, TBCE, ATG4A, SLC30A1, PUDP, RAB1B, DCTN4, CNN3, DPP9, ARF1, HNRNPL, NCS1, AQP3, GET3, GCN1, GNAQ, XRN1, NPM1, GSK3A, AP2A2, CYCS, GSX1, STK10, PSME1, STX4, THOP1, RAB35, VAMP3, PPIE, HBS1L, HK1, HARS1, PURA, RPIA, ABCG2, ARL2, GBP4, PSME3, ACAA1, AQR, LARP1, RBM8A, BCCIP, YKT6, CD63, ARL8B, STRN3, IFIT5, PABPC1, CSN2, PUS1, HK3, ARPC2, FBXO22, JMJD6, HACE1, TNS3, IL18, SBF1, DEFA4, STAM, FRYL, FBXO7, SRP14, APOBEC3H, UBFD1, PTMS, DPM1, CUL1, MOB1B, SEC62, HNRNPK, USP9X, GLIPR2, CNOT1, ACTB, ACSL3, MON2, IPO5, G3BP1, HLA-A, URM1, TMED7, SYAP1, RBBP7, UBAC1, COX5B, RHOA, UBXN7, NAGK, HDGF, CTSG, EPN3, OPTN, PANK4, HBZ, RPN2, RTN3, PADI4, IRGQ, LIMS1, DDX46, CDK2, HBM, PTMA, KPNB1, RBX1, SAFB, CMPK2, PSME4, CDK6, LRBA, GPX1, AHSP, BTK, TPT1, POMP, GNA13, SKIC8, NAA50, DERA, HAT1, PPP6R2, OGA, ATG2A, EPB42, UBXN6, SYNC, SSNA1, DDX6, CALU, AP3M1, CRK, RTN4, MT-ATP6, PCBP3, SRP54, RFC5, HTT, KCNN4, WDR81, CPSF3, ACTN1, GNAI3, PSMD3, RTCB, NEDD8, ABCC4, SGTA, ATP6V1D, EIPR1, DNM1L, APOA1, EEF1G, ILF3, PEPD, RAB23, TFCP2, ACTG1, CCS, PSMD7, RAB6A, SPAG9, WNK1, TRIM21, PSMD2, AP3S1, ARPC3, H2AX, RELCH, ROCK2, TTC9C, HDHD2, RTRAF, BAG1, STT3A, ABCB6, DBNL, MSTO1, EIF3L, ERBIN, CISD2, EXOC3, PAK1, SNX1, GINS3, BANF1, ANK1, PGM3, GLOD4, MTPN, PARVB, HCLS1, SKP1, ILK, RAB21, SCFD2, BID, SRSF7, COPB2, FAF1, XPOT, FUS, CLIC4, ADPRS, RRM1, LSM6, AAGAB, COPE, ATXN10, ARIH2, CRPPA, SART3, EPN1, CLIC1, FKBP8, SPECC1, GMPPA, SNRPD1, PPP6R3, CCDC9, DGKZ, EXOC7, CD2AP, SNRPD2, MYO1C, NSF, PRDX2, CD55, KTN1, PFDN6, CASP6, PPIB, TMOD1, AAK1, DYSF, MARK3, RIGI, KLC1, CHMP3, DFFA, IPO4, SUPT5H, POLR2D, UBE3A, PSIP1, TMED8, GGA1, LZIC, KRT81, COPG2, NAA20, ARF6, ECPAS, PRKDC, ELOB, NUBP1, CERT1, TRAF2, RGS11, TRADD, MAT2B, TMED1, MTREX, VAT1, CUTA, TBCA, SND1, RAB4A, PSMF1, EIF3H, HNRNPM, PRRC1, CHAC2, DCAF6, MAP2, APOA2, COPB1, PRDX6, FBXO4, LMAN2, OLA1, STAT6, GALK2, ANXA7, SNX2, HNRNPC, VPS53, CIAO2A, CWC27, UBA7, RNASE3, PRG2, FHOD1, CPNE1, IPO13, TAB1, SLC14A1, TSR2, RHD, NASP, SMIM5, PSMD9, NEK5, PPP1R3A, MAP1S, TKFC, SMC3, MMP9, SNX8, TMED5, AP2S1, MIF, MYH9, CALR, STX16, SNRPD3, CBR3, FLCN, ARL6IP5, ATG3, RNF14, CR1, TFRC, EIF3G, ELP2, IRAK4, UBL4A, REEP5, ITPA, COPS7B, PEX19, APEH, NDE1, MGST3, CD47, PIN1, CEP76, MGST2, PIR, FN1, RILP, DCXR, G6PD, PLBD1, TKT, GIT1, SKIC2, NRBP1, MCM6, PELO, PRDX1, RAB7A, RHAG, TIPRL, AP3D1, TMT1A, AP4S1, APOB, FXN, ATP7A, EEF1A1, SCYL1, U2AF2, BAG5, TBK1, CUL2, NME7, SBDS, GPX4, HADHB, ARL3, HDAC2, SF3B2, HBD, AMPD3, PLIN3, CHMP6, SF3A1, CARD8, ELP3, MCM7, TAOK3, G3BP2, RIC8A, STX6, GET4, CCN6, CKAP5, RAD21, SNX6, THTPA, WDFY1, UBA6, COPS7A, STX2, TXNL1, PTK2B, UBXN1, ABCF1, ADD1, TOP1, TMX4, RBBP5, WDR77, STAT3, SRP68, DEFA1, SPTA1, SPART, ESYT1, NFKBIB, TNPO2, TTPAL, OGT, TBCEL, F11R, LSM8, ARRB1, TUFM, AIDA, EXOC6, PAIP2, ACKR1, UBE2A, FTO, SARNP, OSGEP, TRNT1, HMGB2, FIBP, QNG1, GPN1, ATXN3, STUB1, SQOR, DPCD, VAPB, DIP2B, BNIP1, CSE1L, SAAL1, IST1, STRAP, TCEA1, ESYT2, DCUN1D1, XRCC6, NUDT4, HVCN1, DEK, AVEN, RAB2A, APMAP, LASP1, UQCRC2, PALS2, ATP6V1F, ALDOA, AHCY, UBE4B, WDR44, OARD1, HEMGN, SUMO1, EXOC8, COPS6, GPHN, STX12, PA2G4, TPRKB, OAS3, CNNM3, SYNJ1, PSME2, SAMD9, CAP1, GMFB, RAB6D, RRAS2, EIF3J, RER1, OVCA2, PNPO, CAND1, HSD17B10, CNIH4, MTURN, DDX23, SLC43A2, TPD52L2, LDHB, ATP5MG, ANXA5, NCBP1, PFDN5, LBR, PLS1, RABL6, SCRN1, PEF1, DGKA, RPTOR, PTPA, CMBL, ISG20, ACACA, ICAM4, AIMP2, OTUB1, PDCD5, BROX, CD58, TPRG1L, LPIN2, NUBP2, AP1B1, KIF2A, NDRG1, SELENOI, AP2B1, CALM3, S100P, MOB4, GON7, VPS28, PARK7, CDC42, VCL, ADA, VPS29, SSRP1, EXOC5, NEK9, GSTT1, OSTF1, PAIP1, ELP1, CBX5, SMIM1, LSM2, PHB1, RHCE, PAGR1, APEX1, WDR1, VPS25, MKRN1, UBE2O, CDC16, HDDC2, XK, CUL4A, TRIM28, BPNT1, EPB41, PAFAH1B1, GALE, SF3B4, SERPINA1, NUP62, MOGS, SCRN3, MYO1F, RAC2, PCBP2, PRPF3, FMNL1, AHSA1, RAB5C, GP1BB, PPIP5K2, PDE12, SHPK, VDAC1, NBAS, GAN, TOM1, DHX9, DDX1, HPRT1, SNF8, DCTN2, CRYL1, HSPB1, KNTC1, PSMG4, FKBP4, PHAX, SNX9, KLC4, DDB1, HBE1, SAR1A, XRCC5, SRRT, STK24, PPIA, BTAF1, TTC1, DAD1, RWDD4, RAB5A, FLOT2, FLNA, PSMD6, RANGRF, RMDN3, GNL1, LMNB1, CASP3, FKBPL, PSMG3, CUL4B, TPM3, CASP8, GBF1, LIN7B, AQP1, PDXK, GYS1, SMC4, PKN1, ERMAP, WIPI2, SP100, ATG2B, WDR91, RAB8A, ARMC1, AP1S1, TWF2, SCN2A, DCK, DR1, ARFGEF1, AGFG1, DDOST, PURB, RGS10, ITGAL, MT-CYB, TPR, ITIH2, SURF4, STK11, PEX5, VAV2, CSNK2B, OGFR, DCTN5, DHX29, SF3B1, TLCD4, RSU1, VBP1, FCN1, STX18, FAS, PABPC4, USE1, MTOR, CDV3, BAG6, MYL4, UCHL3, GUCD1

Column: BLOODA_ADV-2025-016677-mmc7.xlsx-RNA_Protein_sig_pair-ensembl_ID
Genes (2029): ALOX15, DYNLT1, FBXW2, HTATSF1, HEXIM1, NRBP1, IRAK4, CUL2, CCNDBP1, ACSL4, KARS1, EPB42, SSRP1, LRRC75A, NUBP1, PSMC5, GINS4, STX16, DNAJB2, ATP6V1H, GPX1, NPLOC4, UBLCP1, DNM2, VAV2, CRKL, RPL4, VAPA, FCSK, UBE2R2, OSBP, PPP2R5A, G3BP2, ARMC1, THOP1, SMC2, COPA, H1-0, SLFN14, WDR1, VIPAS39, UBXN6, PRKCI, HSD17B12, SNX1, FBXO22, VPS33B, CAPN1, CSE1L, NSUN2, SF3B4, CLASP2, NMI, UFM1, POLR2D, SAP30BP, PSMA2, PSMD3, FERMT3, LSM7, PIEZO1, EXOSC7, HECTD1, CDC27, SF3B3, JMJD6, IPO13, TRIP13, ATP5MG, GUK1, TAB1, RPS3, KTN1, RTN4, FLOT2, YPEL5, ANP32B, SELENOO, TRIM21, MVD, HEBP1, PLPBP, DIS3L2, TM9SF3, PSMD6, SLC30A1, IFIT5, RAB8A, EZR, NSFL1C, UBE2L3, COXFA4, RAB8B, SEC24B, STT3A, FOXO3, C5orf22, GSK3A, ATP2A2, TNFAIP8, TOM1, AGFG1, LSM3, PPP2R1A, CDC34, RBSN, PGLS, MAP2K1, ANKRD28, ATP6V1C1, NBAS, CYC1, RPS23, IPO7, NEDD4L, COPB1, TPD52L2, CORO1A, SCCPDH, ACP1, STAT1, ARPC5, INF2, ZZEF1, CPPED1, GBF1, PSME3, KIAA0513, IAH1, CHMP1B, XRCC5, STRN3, TSNAX, GANAB, DCTN4, CHMP1A, PEPD, EIF2AK1, KIF2A, AP4B1, CD99, METAP2, ALDOC, COPS5, WDR20, PALS2, SMIM1, BMP2K, COPS4, MTM1, HSPA4, ACTL6A, PTPN6, ATG2A, UBE2E2, ROCK2, EHBP1L1, LSM4, RHCE, MNDA, TCP1, NEK9, RDX, PRPF3, HNRNPAB, RALA, GYPA, RPL5, AIMP2, SH3GLB1, HNRNPC, LYPLA1, S100A4, HPCAL1, LTF, DCAF6, RAB11B, GOLGA7, RPL27, RPL27A, PCYT1A, SNRPA1, AKAP19, PSMC1, PRPSAP1, LRRFIP2, TGFB1I1, RHOG, PCMT1, FEN1, PIR, SEPTIN11, AQP3, ITGB3, LARS1, LSM5, COPS6, GYG1, NUP188, CBX3, UFD1, COPE, CCT6A, TOR1AIP2, FHIP2A, UBXN7, MPP7, ADISSP, GLIPR2, HSPBP1, DNM1, RPL7, PARP1, CAD, CMPK2, EXOC8, ATP6AP2, RAC2, VPS4A, SLC7A1, FKBP15, ALAD, SERPINH1, KPNB1, CFL1, MTHFD1, PACSIN2, APRT, EIF4A3, SH3GL1, RPL6, MON1B, PPA1, PYGL, PFN1, PRPS1, SNX6, IDE, SND1, UBE3A, LXN, VPS29, AP4M1, ARRB2, AVEN, HSPD1, PURA, RPL17, PAK1, NUDT16, CHMP2A, SLTM, RPS3A, CUL3, PGM2L1, HIKESHI, CCS, EIF2S1, DDRGK1, PSMC3, ARPC4, NAP1L5, EBP, PAIP1, BTF3L4, SNAP23, RAB3IL1, PRRC1, POMP, SFPQ, PREP, VTA1, SNX2, WDR26, RPL10A, EFHD2, RPN1, PLSCR4, RPA2, ZC3H18, LTA4H, XRCC6, SEC61B, STK4, GSTO1, EIF2D, RPL24, ATXN10, NPEPPS, PRKDC, HBZ, ACAP2, DCTN2, GPN1, DPM1, ANXA6, GSPT1, ADA, ATP5F1B, TKFC, ABCC4, MAEA, BABAM1, UBE2S, CYP4F3, TRAF2, LMAN2, WIPI1, HNRNPA3, FMNL1, DCTN5, CNN3, ERP29, DAZAP1, MYO18A, NUDCD2, SNRNP200, DAD1, ART4, LZTFL1, PFKP, UBA7, CCT3, MYO1C, NCEH1, ENOPH1, RPS24, RPS4X, RPS15, CRLF3, ACSL6, DPP9, CDK5RAP3, NUCLEOLIN, XPOT, PDAP1, CSTB, ATG4B, EPX, PIK3CB, PHB2, GLO1, TPI1, RPL34, IMPDH2, CLIC5, MYH9, OPTN, STK11, LIG1, CHMP4B, SYNCRIP, NDRG1, SARS1, UFC1, CUL4A, STAT5A, TSG101, PPP6R3, PABPC4, ARL8B, DRG2, XPNPEP1, RPL30, EIF4G1, COPS8, F11R, ACKR1, PDXK, EIF2B2, PDIA3, MAGOHB, DPYSL2, TNPO2, GNB2, SMS, FKBP5, TMED8, IRF3, RPL38, ARMCX3, RPS12, PSMD4, FCHO2, VPS45, SNX5, FBXO30, PGM3, MAPRE1, EIF2B1, HNRNPF, WNK1, FAM114A2, AP2S1, PSMA7, CCT5, ACTG1, CAND1, RECQL, UBQLN1, DNAJC17, FAF2, H1-3, STX5, SEPTIN7, TUBA1A, UBA5, YIPF2, NADSYN1, ARIH2, ATP6V1A, MAPRE3, ARAF, PARP10, SACM1L, SOD1, G6PD, DCXR, FLCN, TTC1, G3BP1, KBTBD2, LEPROT, EPB41L2, SELENOI, TARS1, SEPTIN2, HACE1, WARS1, WDR13, EXOC1, TRAPPC6B, RAB5C, HSPH1, PRPSAP2, ANXA5, HNRNPUL2, HAT1, ARL6IP1, SSR1, FLAD1, HSD17B10, NCBP1, GPATCH11, GSKIP, SEC62, STX12, MCM5, PSME4, CAPRIN1, RABL6, H2AC14, SRP72, EPS15L1, VAC14, SARNP, TFG, GMDS, ACTR10, DCAF8, DHX29, DERA, H2BC21, UMPS, OTUB1, CDC42, PTPN11, YKT6, EIF2B5, AFG2B, BLVRA, PF4, BAG5, CIAPIN1, DUSP23, ACSL3, CDC37, PEF1, MIEN1, ESD, SAR1A, GNG5, MTURN, EIF3M, AKT1S1, TUBA8, NT5C3A, STIP1, GDI2, RAB12, KIF5B, ESYT2, CBX5, RELA, AIMP1, QARS1, EIF4A2, MFSD2B, MAT2B, STT3B, UROD, LCP1, SRP14, STRADB, USP15, DENND1A, PSMD8, NFX1, SRP68, STX11, MAPK14, AHSA1, GLOD4, VBP1, EIF3F, DNAJC6, MSN, TSLIG1, SLC2A14, USP47, PHKG2, SYNGR2, NUDCD1, PCYT2, ELOC, UCHL3, TGM2, USP7, MTDH, GGCT, DMTN, ARPC3, ACIN1, TLN1, CPSF3, CRYL1, NAA25, CMBL, MAP2K4, FLNA, GUCD1, BECN1, IER3IP1, ATP6V1F, CYB5R3, PCTP, VIM, VCPIP1, CCDC117, TALDO1, ACO1, STAT3, ATP5F1A, CSNK1A1, NHLRC2, GTF2F1, ADO, EIF2S2, DNAJC2, VAMP8, RNPEP, STAM, TMEM63B, HSPB1, ERMAP, RANBP1, PIN1, NME7, MRE11, APOL3, UBE2M, HDDC2, ENOSF1, SYNJ1, HSP90AB1, DCPH1, SLC7A5, PPP1R7, PTPN9, NAMPT, BABAM2, EXOC3, SGTA, PSMB7, RER1, SDCBP, USO1, ZNF428, HNRNPM, NIBAN2, LYN, PLEKHF2, PAFAH1B1, MARS1, TNPO1, TAGLN2, ANKRD9, CD58, SH3BGRL, RELCH, DYNLL1, IDH1, RP2, NATD1, TANGO2, RAPGEF2, MAP3K20, KRT10, OTULIN, HMGB1, USP14, ZW10, MYL4, PCNA, HSPA14, HECTD3, PRDX2, ABCB6, PSMC2, TUBB4B, CARD8, PNPO, ACSS2, EIF4B, OGFR, GRK6, NACA, NIF3L1, SAMD9, GPS1, AP1M1, CZIB, BCL2L1, PGK1, EIF5A2, RPIA, FTL, WDFY1, DNAJA2, ATG2B, RBX1, SKIC8, SKP1, CTSG, GMPS, RPLP2, ENDOD1, ARPC1B, CAPZA1, TERF2IP, SNRNP70, TAOK3, NFIA, ARPC5L, PSMA4, LIMS1, TNS1, CLU, UBE2B, TBCA, PSMD12, NUDC, UPF2, CLTCL1, EIF3L, SPTA1, HSPA5, STRN, COPB2, LYPLA2, SFT2D1, NCS1, ARL15, LZIC, ADD2, NT5C2, GPHN, MGST2, PAFAH1B2, ANAPC4, HCLS1, GRWD1, MKRN1, CDK2, EEF1G, RAB21, AIDA, STK38L, CYRIB, IPO5, U2AF2, SNRPB, CETN2, ARHGAP1, CUL1, USP24, YBX3, COPG1, ACLY, AKAP7, CIAO2A, RPA3, ANP32E, MAP4K4, HNRNPU, API5, MPO, VCL, XK, IPO11, ACAT2, IQSEC1, ALDH3B1, STK26, BAG1, PSMA5, RAP1GDS1, DDOST, ELP1, THTPA, PGD, ILF2, ACTR1A, PPP2R5B, FTO, SMIM5, SPCS3, ARRB1, VDAC3, ACTN1, PRKAR2A, TRADD, NUCB2, PSMD11, SBDS, STMN1, STOML2, YWHAQ, EHD4, ITPA, CXorf38, RPL8, TUFM, PIK3R1, XPO7, EXOSC4, BTK, GP1BA, PTRHD1, SPHK1, RANGAP1, PPP2R2A, PRDX6, SRGAP2, RPLP0, PANK2, SART3, GNAQ, KNTC1, PPP4R1, TKT, PFDN1, MAP1S, SERPINB1, ANK1, SLK, EIF3B, NPM1, TMX4, USP4, STXBP2, HSPA6, SUPT16H, CAT, HERC1, GTPBP2, OGT, RPS27, TPM1, PRDX5, DDX17, SCAMP4, SAAL1, F13A1, C2CD2L, AASDHPPT, MYO1F, VPS37A, BLVRB, RHOA, MAPK1, PFKL, CNIH4, LMNB1, CCDC43, BLOC1S4, SLC7A6OS, TRIM25, ARF5, PARVB, S100A9, GET4, TMED2, TRAPPC2L, RPS19, PPM1F, AP1G1, ADPRS, SNRPF, RAN, PPP2CB, ARL6IP5, RPS16, PDCD10, RPL13A, CCT4, RAB2B, SHPK, MTMR12, RAB2A, ELMOD2, SBF1, DEFA4, OAS3, PCBD2, SAFB, WDR77, RNF114, TPRKB, SCRN1, GOLPH3, ASPSCR1, ATP5PD, MDH1, HUWE1, HGH1, TBC1D15, TMED4, RPLP1, RPE, LRRC40, DDX60, BZW2, DDX19B, RAB6B, ATG5, PIN4, TXNL1, VPS36, PDCD5, UBE2N, ATP5MF, DNAJA4, RABGAP1L, RPL15, NRDC, DNAJA1, PGP, DIAPH1, HARS1, WDR91, SF3A3, PSMB2, MX1, ATP6V0A1, PLIN3, PA2G4, COX7C, RAP1B, FKBP8, FKBP4, PYGB, SNAP29, CDK11A, EEF2, YIPF6, ATP5MK, SPTB, RAP1A, FARSB, BIN3, SDF4, UBE2L6, SMC1A, AP2M1, RMDN3, TMED5, CD47, ADD1, TLN2, BLOC1S6, UBE3C, GCA, KPNA4, SYAP1, PSMD13, ATP6V1D, SLC25A3, RAP2B, SET, METTL26, SEC22B, TPRG1L, TRIM56, VPS26B, SNCA, GNAS, PPP1CC, SLC2A1, FIS1, LSM1, VPS13A, RAB7A, CYB5A, SCYL2, PPA2, RPS5, SNX22, RPL10, CLIC2, NAA20, HDHD2, ADD3, BCCIP, UFL1, COMMD3, RPL29, PDCD6IP, PSMG4, FN3KRP, ASAP1, RTN3, NUP43, PSMG2, LRSAM1, CCDC6, SACK1F, RFC5, TTLL12, CLIC4, MACROH2A1, PEX19, CISD2, ARHGEF37, ZPR1, BCAM, TMED7, SSR4, LCMT1, GRB2, ZFAND1, MTREX, PSMB4, GMPR, CDKN2C, OSGEP, AP3M1, NUTF2, GPX4, GSS, ARG1, CALCOCO1, PRMT5, TBCB, PML, PPID, PSMD2, ROCK1, AMPD3, TARBP1, CCNY, COPZ1, LAMTOR1, EPN1, SP100, CDV3, KHSRP, CPNE3, NUDT5, PSMD10, PSMB10, SQOR, KRAS, SRM, TPT1, CALR, LNPEP, TUBB2B, HNRNPUL1, CR1, VAMP7, DCUN1D1, ACHE, IPO9, S100A8, BAG2, MRI1, DSTN, PSMD5, PPP1R9B, CLNS1A, STOM, MINPP1, EIF3D, RAP2A, SNRPD3, KPNA3, EFTUD2, GCLC, BSDC1, HSPA2, COASY, PPP5C, PPP2R2D, WDR48, TUBA1C, UBE2T, CFL2, UBFD1, LAMTOR4, DPCD, URM1, KCMF1, CD59, ATP1A1, MZT1, BTF3, TWF1, HNRNPK, ETF1, RBBP4, SPTBN2, DNM1L, RPS6KA3, RPL19, ANAPC7, SNX9, SNRPD2, UNC13D, ASAP2, SUGT1, NARS1, SCAMP2, ZC3HAV1, SLC29A1, EHD1, LANCL2, UBA1, ZC3HAV1L, RPS6KB2, ATL2, XAB2, EIF3C, HBD, S100A12, COPS7B, H1-2, HK3, OSBPL6, PARK7, PFDN5, PSEN1, NUP205, NASP, ABCG2, EIF4E, RAB23, EIF3J, ALDH1A1, IQGAP2, LPIN2, USP25, OSBPL8, SUMO4, MAP2K3, REXO2, GSTM3, TBK1, CTPS1, TIPRL, MOB2, GGA1, NAA50, EPHX1, TARDBP, ASL, CCRL2, RTCA, RPS10, PPM1G, PCNP, TTPAL, EIPR1, OSBPL9, LGALS9, TSN, PHPT1, GAK, RWDD1, IST1, SMC3, SMARCC2, PHB1, GCLM, MON2, SRXN1, RAB10, PSIP1, MIDEAS, RPN2, ELP2, UBE2V2, MMP9, UBXN1, THBS1, GARS1, STRAP, FRYL, MIB1, RIMOC1, DNAJC5, FBXO7, SNRPD1, VAMP3, HSP90AA1, IGLL5, DNM3, SEC23B, RAB18, PGAM1, DAAM1, MAGOH, CNP, PFAS, CHMP2B, HS1BP3, SYNE1, MBOAT2, ACTR2, SLC4A1AP, BPNT1, AAGAB, CASP8, SERPINB9, ECPAS, PIK3R4, FHOD1, AP2B1, DNAJC13, CAPZA2, VPS35, CNN2, SLC14A1, RPS20, CARD16, BLMH, COX5B, LBR, PRKAR1B, USP9X, CERT1, OLA1, TMBIM1, RNF123, CTPS2, RNF126, UGGT1, RPL28, TUBG1, DYNLRB2, EIF5B, SNF8, GNB1, RPL14, YBX1, EPB41, H1-5, SPART, CUL5, XPO4, KLHL18, ARL3, NMT1, EXOSC6, GNA13, SRCAP, STX2, ZNRD2, NPL, BID, ATG3, DGKA, STAT5B, CPNE1, SEPTIN8, GRHPR, HNRNPD, TSC22D4, RAD23A, UBE2H, FAM50A, MBLAC2, SRRT, DNASE1L1, SRI, DYNC1H1, ATP6V1E1, TMED9, PTK2B, PICALM, LAMTOR3, RACK1, ARF6, UBAC1, YWHAG, DENR, CHAC2, CAPZB, MCM4, DYNLL2, PRDX1, KCNN4, SF3A1, SEC13, STAMBP, ATIC, H3-3A, DCTN1, USP46, TSSC4, LRRC47, PPP2R5E, RARS1, C2CD5, PAK2, RNF103-CHMP3, SYNGR1, GALE, GSR, CRBN, RAB5A, RPL13, OSTF1, RHD, IL18, ERBIN, RPL35, SNRPG, CD55, CCT2, UBE2O, DYNC1LI1, RNF14, UBE4A, BCS1L, MSTO1, BAX, VPS4B, DTYMK, ATP2B4, NOAZFP, UBE2K, ERGIC2, RPRD1B, ATE1, TXNDC5, CNRIP1, EXOC7, ULK2, HNRNPA1, TBC1D13, CIAO1, PRMT3, ANAPC5, CA3, IARS1, ARMC8, HDGFL2, EPS15, FBXO4, DNAJB4, BNIP1, HDGF, YOD1, ARCN1, PIP4K2A, HMGB2, RSU1, MAP2K2, AFG2A, KLHDC4, DNAJC7, VAPB, ESYT1, CWC27, UBA52, PDCD6, PPME1, CCDC9, BROX, DRAP1, BANF1, ERP44, ATP2B1, FADD, PUDP, CDC23, GLRX, NEDD4, ACTB, GOLT1B, NAXE, ISG20, TBCEL, QNG1, SUPT5H, DCTN6, CSNK1G2, ATP1B3, ATP5PB, YWHAZ, HTATIP2, COPS3, SNRPA, FXN, FTH1, CALU, NANS, LANCL1, HSPA4L, PKN1, GYPC, GALK2, SEC14L4, HADHA, TOMM34, COPG2, USP5, PAIP2, RIC8A, SLC1A5, EXOC5, PSMG1, TUBB2A, RAD21, THUMPD1, ELOB, TMEM222, CHMP3, NAGK, UBA6, AP4S1, HNRNPA2B1, UBE2D3, CLASP1, APEH, STX7, APOA2, PCBP3, SCFD2, TRNT1, NCKAP1L, DEK, REEP5, BPI, PDE12, DYSF, RPS26, RDH11, LGALS8, DBNL, UPF3B, NAE1, CNDP2, GALK1, GNAI3, DNAJC9, NECAP2, S100A11, PRPS2, DNAJB1, SSNA1, GLRX3, PRKAA1, GNG2, CHMP5, CD63, SLC4A1, ATG9A, IFI35, ICAM4, GLMN, NUDT2, CEP76, CLINT1, PPM1A, DOHH, GABARAPL1, EHD3, SF3B1, YWHAH, HBG1, RPS14, TMEM167A, EIF2B4, MICAL3, RPS7, OSBP2, AP3B1, VPS35L, AKAP8L, VTN, AGO2, NCAPD2, PLAA, NGLY1, PNPLA6, SNRPC, STX4, KLC1, PPM1B, DDI2, PSMB5, QDPR, TBC1D24, USP39, LDHB, ILF3, RPA1, RAB6A, VPS26C, ANAPC1, CA2, H3C1, HBS1L, TNPO3, BRI3BP, PTPA, CACYBP, SRP54, CA1, UGP2, MYH10, ZFYVE1, COPS7A, GCN1, PPIP5K2, STUB1, CARHSP1, DPP3, MCM3, SLC25A11, SUMO1, CKAP5, PRG2, CYBRD1, WDR44, RPL12, ABRAXAS2, THEM6, STX6, RABEP1, MCM6, ATXN3, NCAPH, NCAPG, RFESD, AP1S1, CPT1A, MINK1, ANKRD13A, GPN3, THG1L, SERPINB6, ADSL, FIBP, TPM3, SNX8, RAC1, GBE1, BKGD, PITPNA, RAB27B, PPCDC, TPP2, IDH2, RPS28, ACOT7, DIP2B, SPCS2, AARS1, KLC4, PAAF1, IQGAP1, AP1B1, H3-3B, DNAJC21, AQP1, FARSA, RWDD4, CLTA, VPS25, DGKZ, CIB1, RAD50, SMAD2, ANKFY1, GABARAPL2, AHSP, TMCC2, ARHGEF7, ST13, TRIM58, NAA15, EXOC2, PPP2CA, EIF1AY, SEC14L2, EIF5, AP2A1, CA8, RPS21, HBB, PCBP2, ATP6V0D1, GMPPB, TXNDC17, UROS, MOB4, C1QBP, APEX1, IGBP1, RPL3, RTCB, POLR2G, PLSCR1, ATL3, ARFGEF2, TXNRD1, RPS11, HDAC2, SEC11A, EPRS1, CAP1, PPIA, STK24, S100P, NUP93, TFRC, SCFD1, CAPN2, SVIP, NCOA4, CNNM3, CALM1, RETREG3, CASP3, ARHGAP4, EXOC6, ANXA1, BPGM, RNF7, EIF6, HVCN1, RAB35, SCRN3, PPP1R14B, SNRPE, CDC73, GLUL, ALDOA, UBE2A, RANBP10, FSCN1, YARS1, FN3K, LRBA, ARPC2, ITGA2B, ITGB2, SEPSECS, SRSF2, RPL31, RBBP7, GMPPA, PSMD14, SAR1B, EFL1, FECH, ATP6V1G1, PTGES3, ENO1, TPR, PAGR1, ANP32A, NUDCD3, PTPN23, STAT6, LASP1, CYTH2, GID8, NUBP2, PFDN2, FASN, VKORC1L1, DPM3, FH, HEBP2, RAB14, SF3B2, HDDC3, MGST3, ERGIC3, RPS6, KPNA6, EIF3H, APMAP, DDX3X, PBK, NCBP2, SRSF7, ILK, RAB5B, TRAPPC5, HBQ1, SLC3A2, ARK2N, PPP2R1B, H2AX, HMBS, SH3BGRL2, GPCPD1, VPS13C, CCDC22, CD44, AQR, AK1, TATDN1, CYP20A1, HGS, NUP153, PIP4K2C, C9orf40, SORD, TSR2, CUL4B, DFFA, MICALL2, ABCE1, EIF3G, HSP90B1, TBC1D17, STEAP3, CHIC2, RPL11, PTMS, PI4K2A, NUP214, EIF1B, PITPNB, PLBD1, PDIA4, MAT2A, PDIA6, H2BC18, PSMF1, SLC40A1, ANAPC15, MPST, NAA10, LPCAT3, SUB1, F8A1, VDAC1, ITGAM, PRKAB1, PSMB6, PSMA3, C11orf58, RPL22, CDK6, HADHB, DDX1, PSMD7, ZFYVE19, HEMGN, VAT1, RPL23, PTPN7, CNOT1, EEF1A1, GAN, EIF2B3, MARK3, STX18, HBE1, ADRM1, RPL18A, TTC9C, MCM7, RPS2, WDR31, PCBP1, SRP9, CSNK2A1, PTBP1, ENO2, RAB3GAP2, PDXP, RIGI, DDX23, GNAI2, PIK3C3, WNK3, HBM, PRAF2, RABGGTB, RAB1A, UBA3, AAR2, CASP6, CCT7, CD2AP, ECHDC1, RANBP3, STXBP3, SYK, XPO5, PSMA6, NAPG, RPTOR, CMPK1, ARFGAP1, TMEM233, PADI2, DHX15, ARPC1A, KPNA1, NAP1L1, NUP62, PSMD1, ELP3, ATP6V1B2, SWAP70, OGA, GMFB, EXOSC2, ARHGDIA, GORASP2, COPS2, PPP6R2, ALAS2, CSNK2A2, MCM2, STK10, MAP1LC3B, CORO1C, NFKB1, DR1, LAP3, HAGH, ISG15, TLCD4, TCEA1, VPS26A, PRKCSH, EIF2S3, GYS1, ARHGDIB, CAPNS1, UBE4B, MYADM, CRK, COX4I1, LRRC57, LSM6, POLR2H, RUVBL2, ANK3, XRN1, ANKRD54, WBP2, SH3BGRL3, TUBGCP4, EIF4G2, MAPK9, CYBA, SKIC3, GIT1, TMT1A, PITHD1, PUS1, PPP1CA, CAMP, PRUNE1, GTPBP1, FAF1, RPSA, UBL4A, VPS37C, WDR45, RPL26, ARFIP1, TFCP2, PSMG3, BRCC3, ULK3, SLC43A3, CCT8, EXOC4, BOLA2B, PIK3AP1, CRPPA, TUBA4A, GAPDH, ATG4A, H1-4, RPL23A, HACD3, UCHL5, RAD23B, RTRAF, PPIB, TMOD1, NAPB, HK1, MOB1B, UBE2I, YWHAB, CRADD, SPECC1, DHX9, ARL8A, RNASE3, DRG1, ARL4A, PABPC1, CLTB, TOP1, TXN, CNPY2, HSPA8, LARP1, RAB3GAP1, DDX6, ATP7A, RO60, CHMP6, ERAP1, UQCRC2, LNPK, TMX1, ACYP1, STRN4, ACTR3, OSBPL11, ORMDL3, ARFGEF1, HBA1, RBM8A, TBC1D23, FNBP1L, P4HB, BZW1, COX7A2, ANXA4, SPAG9, CAPN5, GMFG, CDC16, PFDN4, EMD, PWP1, LYZ, DNAJB6, FCN1, DYNC1I2, VCP, TSC22D2, MPP1, SELENBP1, HBG2, PFKM, EIF1AX, SENP8, CAVIN2, PTP4A2, SH3GLB2, PKM, SEC31A, MYL12B, KIAA0930, RRM1, USP19, TPMT, ALDH9A1, PHAX, MYL6, ANXA7, PPP6R1, LRRC59, UBE2V1, PPP1R12A, GSTP1, GOSR2, TMED1, CYB5B, CLTC, DCTN3, XPO1, LRRFIP1, SUPT6H, ARF4, PSMC6, RPL35A, GNPDA1, FUS, UNC45A, RPS8, PURB, LGALS3, H4C9, PHKB, PPCS, EIF3I, PRKAG1, MPDU1, CYCS, PRMT1, AP3D1, WIPI2, TMCO1, PGRMC2, HPRT1, PPP6C, PAICS, RGS10, SLC43A1, PELO, TRIM28, PPP1CB, CCZ1B, RRAS2, TENT5C, SH3BP5L, TRAPPC3, RAB4A, IMPACT, PHKA2, BSG, RBBP5, RPS15A, MTOR, PYCARD, TSLIG3B, SMYD5, SYPL1, GAPVD1, MEA1, EIF3A, SCYL1, ALDH16A1, DDB1, AAK1, GET3, CAB39, TMED10, RPS13, OARD1, SSB, OXSR1, RHAG, UBR4, SMC4, CARM1, LSM8, ALOX5AP, KRT1, MINDY3, RAB1B, PAFAH1B3, AHCY, CYBB, SNU13, SUPT4H1, TWF2, NUDT4, IRGQ, ABHD14B, PRKAR1A, PLS1, EIF4G3, USE1, PSMD9, PTMA, FDPS, DARS1, SHOC2, OTUD6B, HTT, EIF3E, ANXA11, NF2, ATG7, DDX46, NAPA, ARIH1, AKR7A2, MOGS, NRAS, MMS19, PGM2, HDAC6, GBP4, PPP2R5D, ARF1, HNRNPH3, ERGIC1, RPL18, DCK, PNP, DERL1, PPIE, GATD1, PPAT, S100A6, PSMA1, AP3S1, CBR1
